Source: Rummagene, which extracts columns of genes from supplementary tables. Genes are given as human symbols even where the study used another organism, and not in the table's order.

Genes (12): CYP2D6, CYP3A5, CYP2C9, CYP2B6, ALDH3A1, GSTA1, CYP1A1, ABCB1, ABCC2, GSTM1, CYP3A4, CYP2C19
Column: 41598_2019_43736_MOESM1_ESM.doc-0-Gene
Caption: For primers and experimental method details, see Supplementary Tables **1**  Supplementary Tables 1 & 2

Paper: PMC6514210
